Paper: PMC13568520
Gene lists read by software from the paper's tables and supplementary files (Rummagene). Names were converted to human gene symbols, whatever the organism studied; row order is not kept.

Column: pone.0358180.s002.docx-0-S2_Table_Primer_sequences_used_for_real-time_PCR_in_RPLPS_and_NF_tissue_samples
Genes (17): MELK, RRM2, CIDEA, TTK, CIDEC, PCNA, HBB, CKS2, TOP2A, ZIC1, SAA1, CCNB1, CDKN2A, PPP1R1A, PRKAR2B, GAPDH, PLIN1
